Source: Rummagene, which extracts columns of genes from supplementary tables. Genes are given as human symbols even where the study used another organism, and not in the table's order.

Genes (25): A2M, AFM, AKR1C3, ALB, ANXA2, ATAD2, AURKA, COLEC10, CYP2E1, DNASE1L3, FDPS, FN1, G6PD, GGT5, HBD, ITIH3, KNG1, LPA, MARCO, MBNL3, RND3, SLC22A10, TP53I3, UGT2B11, UGT2B28
Column: pone.0026168.s012.xls-sigjunction1-Unnamed_5
Caption: differently expressed novel exon-exon junctions between HCC and adjacent non-cancerous tissues in 29 genes (**Table S12**)  Significant differently expressed novel exon-exon junction. (XLS)  Click here for additional data file

Genes (25): A2M, AFM, AKR1C3, ALB, ANXA2, ATAD2, AURKA, COLEC10, CYP2E1, DNASE1L3, FDPS, FN1, G6PD, GGT5, HBB, ITIH3, KNG1, LPA, MARCO, MBNL3, RND3, SLC22A10, TP53I3, UGT2B11, UGT2B28
Column: pone.0026168.s012.xls-sigjunction1-Unnamed_6

Genes (1138): AACS, AADAT, ABCF2, ACAP1, ACKR4, ACKR5, ACLY, ACSL3, ADAMTS13, ADAMTS2, ADAMTS9, ADAMTSL2, ADCY5, ADGRA1, ADGRB3, ADGRE1, ADGRG2, ADH1A, ADH1B, ADH4, ADH6, ADM2, ADRA2A, AEBP1, AFM, AGFG1, AGO2, AK6, AKAP14, AKR1C3, AKR1D1, ALB, ALLC, ALPK3, ALX3, AMPD1, AMPH, ANGPTL1, ANGPTL6, ANK3, ANKRD52, ANKRD55, ANLN, ANOS1, ANXA10, ANXA2, ANXA3, APCDD1, APLN, APOA5, APOF, AQP10, AQP8, ARFGEF2, ARHGAP11A, ARID3A, ARK2C, ARMC1, ASAH2, ASAP1, ASAP3, ASF1B, ASPDH, ASPG, ASPM, ASPN, ASRGL1, ATAD2, ATOH8, ATP13A4, ATP2C2, ATP6V1C1, AURKA, AURKB, AXL, AZIN1, B3GALNT2, B3GALT5, B3GAT1, B3GNT5, B4GALNT1, BAG2, BASP1, BCAM, BCL11B, BCO2, BGN, BHLHA15, BHLHE22, BICDL1, BIRC5, BLK, BLM, BMP10, BMP5, BMP6, BMPER, BMX, BOLA3, BRCA1, BRCA2, BRINP1, BRIP1, BUB1, BUB1B, BZW2, C11orf21, C11orf96, C14orf180, C1QL1, C1QTNF1, C1QTNF7, C2CD4A, C5orf34, C7, C8orf33, C8orf76, C9orf57, CABLES2, CACNA1H, CADM2, CADM3, CALHM6, CAMK2N2, CAMK4, CANX, CAP2, CAPG, CAPN6, CARMIL2, CATSPERB, CAVIN2, CBFA2T3, CBLN1, CCBE1, CCDC138, CCDC196, CCDC3, CCDC38, CCDC85C, CCHCR1, CCK, CCL19, CCL21, CCL25, CCN1, CCN5, CCNA2, CCNB1, CCNB2, CCNE1, CCNE2, CCNF, CCT3, CCT6A, CD109, CD1C, CD1E, CD207, CD226, CD244, CD3E, CD48, CD5L, CD69, CD8A, CDC20, CDC25A, CDC25B, CDC25C, CDC45, CDC6, CDCA2, CDCA3, CDCA5, CDCA7, CDCA8, CDH19, CDHR2, CDK1, CDKL2, CDKN2A, CDKN2C, CDKN3, CDT1, CEACAM21, CELSR3, CENPA, CENPE, CENPF, CENPI, CENPK, CENPL, CENPM, CENPO, CENPU, CENPW, CEP55, CETP, CFAP251, CFAP46, CFP, CFTR, CGREF1, CH25H, CHAF1A, CHD7, CHEK1, CHIC1, CHML, CHRM2, CHST4, CIB2, CIP2A, CIT, CKAP2, CKAP2L, CKAP4, CKS2, CLDN10, CLDN11, CLDN15, CLEC12A, CLEC1B, CLEC3B, CLEC4F, CLEC4G, CLEC4M, CLEC9A, CLGN, CLN6, CLRN3, CLSPN, CLSTN2, CLTRN, CNDP1, CNKSR2, CNTN1, CNTN4, COA4, COCH, COG5, COL14A1, COL15A1, COL25A1, COL2A1, COL4A4, COL5A3, COL6A6, COL8A2, COLEC10, COXFA4L2, CPAMD8, CPLX2, CPXM2, CPZ, CRHBP, CRHR2, CRISPLD2, CRTAC1, CRYBG2, CSE1L, CSPG5, CSRNP1, CST7, CSTB, CTSA, CTSW, CTTNBP2, CX3CR1, CXCL12, CXCL14, CXCL17, CXCL2, CXCR1, CXCR6, CYP1A2, CYP26A1, CYP2C19, CYP2C8, CYP2C9, CYP2E1, CYP39A1, CYP4A11, CYP51A1, CYRIB, DAB1, DARS2, DBF4, DBH, DCAF13, DCN, DDC, DDHD2, DDIAS, DDN, DEFA1, DEPDC1, DEPDC1B, DEPTOR, DERL1, DHCR7, DIAPH3, DIPK1B, DIRAS3, DISP2, DKK3, DLAT, DLG5, DLGAP5, DNAJC12, DNAJC6, DNASE1L3, DPP4, DPT, DSCAM, DSCC1, DTL, DTNA, DTYMK, DUSP1, DUSP2, DUSP9, E2F1, E2F5, E2F7, E2F8, EBF2, ECM1, ECT2, EDARADD, EDN1, EFEMP1, EFNB3, EFR3A, EFS, EGFL6, EGR1, EHD3, EHD4, EIF3B, EIF5A2, ELFN2, ELOC, ELOVL2, ELOVL5, EMILIN1, ENAH, ENG, EOMES, EPB41L4A, EPHA3, EPHB1, EPS8L3, ERCC6L, ERFE, ESCO2, ESM1, ESR1, ESRP1, ESRRG, EXO1, EZH2, F3, FADS1, FAM111B, FAM163B, FAM168A, FAM169A, FAM180A, FAM222A, FAM91A1, FANCA, FANCB, FANCI, FARSB, FASN, FBLN5, FBXO43, FCGR2B, FCGR3B, FCN2, FCN3, FCRL6, FDFT1, FDPS, FEN1, FEZ1, FICD, FIRRM, FITM2, FKBP1B, FLRT2, FLT3, FLVCR1, FMO2, FMOD, FOS, FOXF1, FOXM1, FREM2, FSD1, FXYD6, G6PD, GABBR2, GABRA2, GABRB3, GABRP, GALNT16, GALNT17, GARS1, GAS1, GAS2L3, GBA1, GCNT3, GEM, GGH, GGT5, GINS1, GINS4, GJB3, GJB6, GLI2, GLMP, GLT8D2, GLYAT, GMNN, GNA14, GNAZ, GNB5, GNG4, GNMT, GPAA1, GPBAR1, GPC3, GPM6A, GPR137C, GPR158, GPR171, GPRIN1, GPSM2, GPX2, GREB1, GREB1L, GRHL2, GSTA4, GSTM5, GTF2IRD1, GTSE1, GZMA, GZMH, GZMK, GZMM, H2AX, H2BC11, H2BC13, H3C15, H4C8, HAMP, HAND2, HAPLN4, HBA1, HBA2, HBD, HCN2, HDAC11, HELLS, HEPACAM, HEPH, HEPN1, HES6, HGF, HGFAC, HHIP, HJURP, HLTF, HM13, HMGA1, HMGCLL1, HMGCR, HMGCS1, HMMR, HOXD3, HOXD9, HSD17B13, HSD17B2, HSF2BP, HSP90AB1, HSPA4, HSPB6, HTR1D, HTR2B, HTR4, HYOU1, ID1, ID4, IDI1, IDO2, IGF2BP1, IGF2BP3, IGFALS, IGFBP3, IGFBP6, IGFBP7, IGSF3, IKZF3, IL18RAP, IL1R2, IL1RAPL1, IL1RAPL2, IL27, IL33, IL7R, INCENP, INTS8, IQGAP3, IRAK1, IRAK2, ISLR, ITGA6, ITGA9, ITGAD, ITGB8, ITGBL1, JCHAIN, KAZN, KBTBD11, KCNG2, KCNJ10, KCNJ15, KCNK17, KCNN2, KDM8, KHDRBS3, KIF11, KIF14, KIF15, KIF18A, KIF18B, KIF19, KIF20A, KIF23, KIF24, KIF2C, KIF4A, KIF4B, KLF2, KLKB1, KLRB1, KLRC4, KLRF1, KLRK1, KNL1, KNSTRN, KPNA2, KRT19, LAMA2, LAMA4, LAMC2, LAPTM4B, LCAT, LGI1, LHX2, LIFR, LILRB5, LIN9, LMNB1, LMTK2, LPA, LPL, LRAT, LRCOL1, LRP12, LRP4, LRRC20, LRRC31, LRRC4C, LRRC55, LRRN1, LRRN3, LSM1, LSS, LTBP4, LTK, LUM, LXN, LY6E, LYPD2, LYPD6B, LYSMD4, LYVE1, MAD2L1, MAMDC4, MAN1C1, MAPK10, MAPK12, MAPK6, MAPK8IP2, MAPT, MARCO, MBNL3, MCM10, MCM2, MCM3, MCM4, MCM6, MCM7, MCM8, MDK, MEGF6, MELK, MFAP4, MINDY4, MKI67, MKRN3, MMP7, MMRN1, MMS22L, MND1, MOGAT2, MOGAT3, MOXD1, MPO, MPZ, MRAP2, MROH1, MRPL13, MRPL48, MS4A1, MS4A6A, MSH2, MSTO1, MT1E, MT1F, MT1X, MT2A, MTBP, MTFR2, MTHFD1L, MTMR7, MTOR, MUC6, MYBL2, MYCN, MYEOV, MYH11, MYL3, MYO1A, MYOCD, NALCN, NALF2, NAT2, NCAM1, NCAM2, NCAPG, NCAPG2, NCAPH, NCOA2, NCR3LG1, NDC1, NDC80, NDST1, NDST3, NDUFAF6, NDUFB9, NECAB3, NECTIN1, NEDD4, NEDD4L, NEIL3, NEK2, NEXN, NGFR, NKG7, NLGN4X, NME5, NNMT, NOSTRIN, NPAS2, NPC1, NPTXR, NPW, NPY1R, NPY5R, NR6A1, NRAS, NSDHL, NSMCE2, NTAQ1, NTF3, NTRK2, NUDCD1, NUDT1, NUDT10, NUF2, NUP155, NUP205, NUPR1, NUSAP1, NXF3, NXPH4, ODC1, OGDH, OGG1, OIP5, OIT3, OLFM1, OLFML2B, OLFML3, OMD, OPN3, OR2B6, ORC1, OSGIN2, OSR2, OTUD6B, OTX1, P2RY10, P2RY12, P2RY13, P3H2, P4HA2, PABPC1, PABPC3, PABPC5, PAK5, PALM3, PALS2, PAMR1, PAQR9, PARPBP, PBK, PCBP3, PCDH9, PCDHA1, PCDHGA1, PCK1, PCLAF, PCOLCE2, PCSK9, PDCD2L, PDE1A, PDE2A, PDE7B, PDGFRA, PDGFRL, PDSS1, PDZD4, PDZRN3, PDZRN4, PELI2, PGLYRP2, PGM5, PGR, PHACTR3, PHF20L1, PHLDA3, PIF1, PIGU, PIMREG, PITPNM3, PKHD1L1, PKMYT1, PLA2R1, PLAC8, PLCB1, PLCE1, PLCXD3, PLGLB1, PLK1, PLK4, PLOD3, PLP1, PLPP4, PLPPR1, PLPPR4, PLVAP, PLXNA4, PLXNC1, PMFBP1, PMS2, PNCK, PNMA3, POC1A, PODN, POLD1, POLE2, POLQ, POLR1A, POLR2K, POP1, POTEF, POU2AF3, PPARG, PPBP, PPFIA3, PPIL1, PPM1E, PPP1R14A, PPP1R1A, PPP4R4, PRC1, PRELP, PRICKLE1, PRIMA1, PRKAR2A, PRKAR2B, PRKCQ, PRKG1, PROM1, PRPS1L1, PRR11, PRR7, PRSS8, PSPH, PSRC1, PTDSS1, PTGDR, PTGDS, PTGER2, PTGIR, PTGIS, PTGS2, PTH1R, PTN, PTPN13, PTPRN2, PTPRS, PTTG1, PUS7, PVALB, PXDNL, PYHIN1, PYROXD2, RAB11FIP4, RAB25, RAB3B, RAB6D, RAC3, RACGAP1, RAD18, RAD21, RAD51, RAD51AP1, RAD54B, RAD54L, RAMP3, RANBP3L, RASD2, RASL11B, RASL12, RBM24, RBMS3, RD3L, RDH16, RDH5, RDH8, RECQL4, RELL2, REN, RERGL, REXO5, RFC3, RFC4, RFX5, RGS4, RHEB, RIC3, RIOX2, RIPK2, RIPOR3, RNASEH2A, RND3, RNF112, RNF150, RNF157, RNF187, ROBO1, RPS6KA3, RPS6KL1, RRAGD, RRM2, RRP12, RRP9, RRS1, RSPO3, RTN4RL2, RUMY1, RUMY2, RUMY4, RXFP1, S100A8, S100P, SACK1D, SACK1F, SAE1, SAMD3, SAPCD2, SASS6, SCAMP3, SCARA3, SCARA5, SCARB1, SCGB3A1, SCML2, SCN4A, SCN7A, SCRIB, SELENOI, SELP, SEMA3E, SEPTIN1, SEPTIN3, SERPINA11, SERPINI1, SESTD1, SEZ6L2, SFN, SFRP1, SGCA, SGO1, SGO2, SH2D1A, SH2D7, SH3YL1, SHC3, SHCBP1, SHISA3, SHOX2, SIGIRR, SIX1, SKA1, SKA3, SKAP1, SLC17A5, SLC17A8, SLC1A4, SLC22A1, SLC22A10, SLC22A17, SLC25A33, SLC25A47, SLC26A6, SLC28A3, SLC34A2, SLC35F6, SLC38A12, SLC4A10, SLC4A2, SLC51B, SLC5A1, SLC5A11, SLC6A13, SLC6A8, SLC6A9, SLC7A11, SLC9A9, SLC9D1, SLITRK6, SMAD6, SMC2, SMC4, SMG5, SMOX, SMYD3, SNCA, SNTB1, SOAT2, SOD3, SORCS3, SORT1, SOSTDC1, SOWAHA, SOX12, SP8, SPAG5, SPATA18, SPC24, SPDL1, SPINK1, SPINT1, SPINT2, SPOCK1, SPOCK3, SPON2, SPSB1, SPSB4, SQLE, SQSTM1, SREBF2, SRPK1, SRPX, SSC5D, SSX2IP, ST6GAL2, ST8SIA3, STAB2, STAC, STC2, STEAP4, STIL, STIP1, STMN1, STMN2, STOX1, SUCO, SULF2, SVEP1, SYNPO2, SYT10, SYT13, TAC3, TACC3, TACSTD2, TAF2, TAFA5, TAL2, TARS1, TATDN1, TBC1D16, TBC1D31, TBX20, TCEAL2, TCF21, TCHH, TCIM, TCL1A, TDRKH, TEDC2, TEK, TENM3, TERT, TET1, TEX26, TFPI2, TFRC, TGFA, TGM3, THBS4, TICRR, TIGD5, TIMD4, TIMP2, TK1, TKT, TLCD1, TLX1, TM4SF19, TMC4, TMEM125, TMEM132E, TMEM145, TMEM150B, TMEM198, TMEM26, TMEM38B, TMEM64, TMEM74, TMEM82, TMEM97, TOMM40, TOMM40L, TOP2A, TP53BP2, TP53I3, TP53INP2, TP73, TPPP2, TPX2, TRAF3IP3, TRAIP, TREH, TREM2, TRIB3, TRIM24, TRIP13, TROAP, TRPC6, TRPV6, TSACC, TSPAN11, TSPAN2, TSPAN32, TSPYL5, TTC36, TTK, TUBA3E, TUBB2A, TUBB2B, TUBB4A, TUBG1, TXNRD1, TYMS, TYW2, UBE2C, UBE2S, UBE2T, UBE3C, UBR5, UCK2, UGT2B10, UGT2B7, UHMK1, ULK4, UPK3A, URB2, VAT1, VAT1L, VIP, VIPR1, VIRMA, VPS37A, VSIG2, VTCN1, WASHC5, WDHD1, WDR12, WDR62, WDR76, WFDC1, WNT2, XPO5, XPOT, YTHDF3, ZAP70, ZBED3, ZFPM2, ZHX1, ZIC2, ZIC5, ZKSCAN3, ZNF572, ZNF726, ZNF729, ZNF831, ZSWIM5, ZWILCH, ZWINT
Column: pone.0026168.s005.xls-Supplementary_Table_4_Differen-Supplementary_Table_5_Differently_expressed_genes_between_HCC_and_adjacent_non-cancerous_tissues
Caption: with 808 up-regulations and 570 down-regulations in HCC, when compared with non-cancerous adjacent tissues (**Table S5**)  Differently expressed genes between HCC and adjacent non-cancerous tissues. (XLS)  Click here for additional data file

Genes (1140): AACS, AADAT, ABCF2, ACACA, ACAP1, ACKR5, ACLY, ACSL3, ADAMTS13, ADAMTS2, ADAMTS9, ADAMTSL2, ADCY5, ADGRA1, ADGRB3, ADGRE1, ADGRG2, ADH1B, ADH1C, ADH4, ADH6, ADM2, ADRA2A, ADRA2B, AEBP1, AFM, AGFG1, AGO2, AKAP14, AKR1C3, AKR1D1, ALB, ALLC, ALPK3, ALX3, AMPD1, AMPH, ANGPTL1, ANGPTL6, ANK3, ANKRD52, ANKRD55, ANLN, ANOS1, ANXA10, ANXA2, ANXA3, APCDD1, APLN, APOA5, APOF, AQP10, AQP8, ARFGEF2, ARHGAP11A, ARHGAP11B, ARID3A, ARK2C, ARMC1, ASAH2, ASAP1, ASAP3, ASF1B, ASPDH, ASPG, ASPM, ASPN, ASRGL1, ATAD2, ATOH8, ATP13A4, ATP2C2, ATP6V1C1, AURKA, AURKB, AXL, AZIN1, B3GALNT2, B3GALT5, B3GAT1, B3GNT5, B4GALNT1, BAG2, BASP1, BCAM, BCL11B, BCO2, BGN, BHLHA15, BHLHE22, BICDL1, BIRC5, BLK, BLM, BMP10, BMP5, BMP6, BMPER, BMX, BOLA3, BOP1, BRCA1, BRCA2, BRIP1, BUB1, BUB1B, BZW2, C11orf21, C14orf180, C1QL1, C1QTNF1, C1QTNF7, C2CD4A, C5orf34, C7, C8orf33, C8orf76, C9orf57, CABLES2, CACNA1H, CADM2, CADM3, CALHM6, CAMK2N2, CAMK4, CANX, CAP2, CAPG, CAPN6, CARMIL2, CATSPERB, CAVIN2, CBFA2T3, CBLN1, CCBE1, CCDC138, CCDC196, CCDC3, CCDC38, CCDC85C, CCHCR1, CCK, CCL14, CCL19, CCL21, CCL23, CCL25, CCL5, CCN1, CCN5, CCNA2, CCNB1, CCNB2, CCNE1, CCNE2, CCNF, CCT3, CCT6A, CD109, CD1C, CD1E, CD207, CD226, CD244, CD3E, CD48, CD5L, CD69, CD8A, CDC20, CDC25A, CDC25B, CDC25C, CDC45, CDC6, CDCA2, CDCA3, CDCA5, CDCA7, CDCA8, CDH19, CDHR2, CDKL2, CDKN2A, CDKN2C, CDKN3, CDT1, CEACAM20, CEACAM21, CELSR3, CENPA, CENPE, CENPF, CENPI, CENPK, CENPL, CENPM, CENPO, CENPU, CENPW, CEP55, CETP, CFAP251, CFAP46, CFP, CFTR, CGREF1, CH25H, CHAF1A, CHD7, CHEK1, CHIC1, CHML, CHRM2, CHST4, CIB2, CIP2A, CIT, CKAP2, CKAP2L, CKAP4, CKS2, CLDN10, CLDN11, CLDN15, CLEC12A, CLEC1B, CLEC3B, CLEC4F, CLEC4G, CLEC4M, CLEC9A, CLGN, CLN6, CLRN3, CLSPN, CLSTN2, CLTRN, CNDP1, CNKSR2, CNTN1, CNTN4, COA4, COCH, COG5, COL14A1, COL15A1, COL25A1, COL2A1, COL4A4, COL5A3, COL8A2, COLEC10, COXFA4L2, CPAMD8, CPLX2, CPXM2, CPZ, CRHBP, CRHR2, CRISPLD2, CRTAC1, CRYBG2, CSE1L, CSPG5, CSRNP1, CST7, CSTB, CTSA, CTSW, CTTNBP2, CX3CR1, CXCL12, CXCL14, CXCL17, CXCL2, CXCR6, CYP1A2, CYP26A1, CYP2C19, CYP2C8, CYP2C9, CYP2E1, CYP39A1, CYP4A11, CYP51A1, CYRIB, DAB1, DACH1, DARS2, DBF4, DBH, DCAF13, DCN, DDC, DDHD2, DDIAS, DDN, DEFA1, DEPDC1, DEPDC1B, DEPTOR, DERL1, DHCR7, DIAPH3, DIPK1B, DIRAS3, DISP2, DKK3, DLAT, DLG5, DLGAP5, DNAJC12, DNAJC6, DNASE1L3, DPP4, DPT, DSCAM, DSCC1, DTL, DTNA, DTYMK, DUSP1, DUSP2, DUSP9, E2F1, E2F5, E2F7, E2F8, EBF2, ECM1, ECT2, EDARADD, EDN1, EFEMP1, EFNB3, EFR3A, EFS, EGFL6, EGR1, EHD3, EHD4, EIF3B, EIF5A2, ELFN2, ELOC, ELOVL2, ELOVL5, EMILIN1, ENAH, ENG, EOMES, EPB41L4A, EPHA3, EPHB1, EPS8L3, ERCC6L, ERFE, ESCO2, ESM1, ESR1, ESRP1, ESRRG, EXO1, EZH2, F3, FADS1, FAM111B, FAM163B, FAM168A, FAM169A, FAM180A, FAM222A, FAM91A1, FANCA, FANCB, FANCI, FARSB, FASN, FBLN5, FBXO43, FCGR2B, FCGR3B, FCN2, FCN3, FCRL6, FDFT1, FDPS, FEN1, FEZ1, FICD, FIGNL2, FIRRM, FITM2, FKBP1B, FLRT2, FLT3, FLVCR1, FMO2, FMOD, FOS, FOXF1, FOXM1, FREM2, FSD1, FXYD6, G6PD, GABBR2, GABRA2, GABRB3, GABRP, GABRQ, GALNT16, GALNT17, GAS1, GAS2L3, GBA1, GCNT3, GDF2, GEM, GGH, GGT5, GINS1, GINS4, GJB3, GJB6, GLI2, GLMP, GLT8D2, GLYAT, GMNN, GNA14, GNAZ, GNB5, GNG4, GNMT, GPAA1, GPBAR1, GPC3, GPM6A, GPR137C, GPR158, GPR171, GPRIN1, GPSM2, GPX2, GREB1L, GRHL2, GSTA4, GSTM5, GTF2IRD1, GTSE1, GZMA, GZMH, GZMK, GZMM, H2AC17, H2AC8, H2AX, H2BC11, H2BC13, H3C15, H3C2, H4C15, H4C5, H4C8, H4C9, HAMP, HAND2, HAPLN4, HBA1, HBA2, HBB, HCN2, HDAC11, HELLS, HEPACAM, HEPH, HEPN1, HES6, HGF, HGFAC, HHIP, HJURP, HLTF, HM13, HMGA1, HMGCLL1, HMGCR, HMGCS1, HMMR, HOXD3, HOXD9, HSD17B13, HSD17B2, HSF2BP, HSP90AB1, HSPA4, HSPB6, HTR1D, HTR2B, HTR4, HYOU1, ID1, ID4, IDI1, IDO2, IGF2BP1, IGF2BP3, IGFALS, IGFBP3, IGFBP6, IGFBP7, IGSF3, IKZF3, IL18RAP, IL1R2, IL1RAPL1, IL1RAPL2, IL27, IL33, IL7R, INCENP, INMT, INTS8, IQGAP3, IRAK1, IRAK2, ISLR, ITGA6, ITGA9, ITGAD, ITGB8, ITGBL1, JCHAIN, KBTBD11, KCNG2, KCNJ10, KCNJ15, KCNK17, KCNN2, KDM8, KHDRBS3, KIF11, KIF14, KIF15, KIF18A, KIF18B, KIF19, KIF20A, KIF23, KIF24, KIF2C, KIF4A, KIF4B, KLF2, KLHL23, KLKB1, KLRB1, KLRC4, KLRF1, KNL1, KNSTRN, KPNA2, KRT19, LAMA2, LAMA4, LAMC2, LAPTM4B, LCAT, LGI1, LHX2, LIFR, LILRB5, LIN9, LMNB1, LMTK2, LPA, LPL, LRAT, LRP12, LRP4, LRRC20, LRRC31, LRRC4C, LRRC55, LRRN1, LRRN3, LSM1, LSS, LTBP4, LTK, LUM, LXN, LY6E, LYPD2, LYPD6B, LYSMD4, LYVE1, MAD2L1, MAMDC4, MAN1C1, MAPK10, MAPK12, MAPK6, MAPK8IP2, MAPT, MARCO, MARS2, MBNL3, MCM10, MCM2, MCM3, MCM4, MCM6, MCM7, MCM8, MDK, MEGF6, MELK, MEX3A, MFAP4, MGAM, MKI67, MKRN3, MMP7, MMRN1, MMS22L, MND1, MOGAT2, MOGAT3, MOXD1, MPO, MPZ, MRAP2, MROH1, MRPL13, MRPL48, MS4A1, MS4A6A, MSH2, MSTO1, MT1E, MT1F, MT1HL1, MT1X, MT2A, MTBP, MTFR2, MTHFD1L, MTMR7, MTOR, MUC6, MYBL2, MYCN, MYEOV, MYH11, MYL3, MYO1A, MYOCD, NALCN, NALF2, NAT2, NCAM1, NCAM2, NCAPG2, NCAPH, NCOA2, NDC1, NDC80, NDST1, NDST3, NDUFAF6, NDUFB9, NECAB3, NECTIN1, NEDD4, NEDD4L, NEIL3, NEK2, NEXN, NGFR, NKG7, NLGN4X, NME5, NNMT, NOSTRIN, NPAS2, NPC1, NPTXR, NPW, NPY1R, NPY5R, NR6A1, NRAS, NSDHL, NSMCE2, NTAQ1, NTF3, NTRK2, NUDCD1, NUDT1, NUDT10, NUF2, NUP155, NUP205, NUPR1, NUSAP1, NXF3, NXPH4, ODC1, OGDH, OGG1, OIP5, OIT3, OLFM1, OLFML2B, OLFML3, OMD, OPN3, OR2B6, ORC1, OSGIN2, OSR2, OTUD6B, OTX1, P2RY10, P2RY12, P2RY13, P3H2, P4HA2, PABPC3, PABPC5, PAK5, PAK6, PAMR1, PAQR9, PARPBP, PBK, PCBP3, PCDH9, PCDHA1, PCDHGA1, PCK1, PCLAF, PCOLCE2, PCSK9, PDCD2L, PDE1A, PDE2A, PDE7B, PDGFRA, PDGFRL, PDSS1, PDZD4, PDZRN3, PDZRN4, PELI2, PGLYRP2, PGM5, PGR, PHACTR3, PHF20L1, PHLDA3, PIEZO2, PIF1, PIGU, PIMREG, PITPNM3, PKHD1L1, PKMYT1, PLA2R1, PLAC8, PLCB1, PLCE1, PLCXD3, PLGLB1, PLGLB2, PLK1, PLK4, PLOD3, PLP1, PLPP4, PLVAP, PLXNA4, PLXNC1, PMFBP1, PMS2, PNCK, PNMA3, POC1A, PODN, POLD1, POLE2, POLQ, POLR1A, POLR2K, POP1, POTEF, PPARG, PPBP, PPFIA3, PPIL1, PPM1E, PPP1R14A, PPP1R1A, PPP4R4, PRC1, PRELP, PRICKLE1, PRIMA1, PRKAR2A, PRKAR2B, PRKCQ, PRKDC, PRKG1, PROM1, PRPS1L1, PRR11, PRR7, PRSS8, PSPH, PSRC1, PTCHD4, PTDSS1, PTGDR, PTGER2, PTGIR, PTGIS, PTGS2, PTH1R, PTN, PTPN13, PTPRN2, PTPRS, PTTG1, PUS7, PVALB, PXDNL, PYHIN1, PYROXD2, RAB11FIP4, RAB25, RAB3B, RAC3, RAD18, RAD21, RAD51, RAD51AP1, RAD54B, RAD54L, RAMP3, RANBP3L, RASD2, RASL11B, RASL12, RBM24, RBMS3, RDH16, RDH5, RDH8, RECQL4, RELL2, REN, RERGL, RFC3, RFC4, RFX5, RGS4, RHEB, RIC3, RIOX2, RIPK2, RIPOR3, RNASEH2A, RND3, RNF112, RNF150, RNF157, RNF187, ROBO1, RPS6KA3, RPS6KL1, RRAGD, RRM2, RRP12, RRP9, RRS1, RSPO3, RTN4RL2, RUMY1, RUMY2, RUMY4, RXFP1, S100A8, S100P, SACK1D, SACK1F, SAE1, SAMD3, SAPCD2, SASS6, SCAMP3, SCARA3, SCARA5, SCARB1, SCGB3A1, SCML2, SCN4A, SCN7A, SCRIB, SELP, SEMA3E, SERPINA11, SERPINI1, SESTD1, SEZ6L2, SFN, SFRP1, SGCA, SGO1, SGO2, SH2D1A, SH2D7, SH3YL1, SHC3, SHCBP1, SHISA3, SHOX2, SIGIRR, SIX1, SKA1, SKA3, SKAP1, SLC17A5, SLC17A8, SLC1A4, SLC22A1, SLC22A10, SLC22A17, SLC25A33, SLC25A47, SLC26A6, SLC28A3, SLC34A2, SLC35F6, SLC38A12, SLC4A10, SLC4A2, SLC5A1, SLC5A11, SLC6A13, SLC6A8, SLC6A9, SLC7A11, SLC9A9, SLC9D1, SLITRK6, SMAD6, SMC2, SMC4, SMG5, SMOX, SMYD3, SNCA, SNTB1, SOAT2, SOD3, SORCS3, SORT1, SOSTDC1, SOWAHA, SOX12, SP8, SPAG5, SPATA18, SPC24, SPDL1, SPINK1, SPINT1, SPINT2, SPOCK1, SPOCK3, SPON1, SPON2, SPSB1, SPSB4, SQLE, SQSTM1, SREBF2, SRPK1, SRPX, SRXN1, SSX2IP, ST6GAL2, ST8SIA3, STAB2, STAC, STC2, STEAP4, STIL, STMN1, STMN2, STOX1, SUCO, SULF2, SVEP1, SYNPO2, SYT10, SYT13, TAC3, TACC3, TACSTD2, TAF2, TAF9, TAFA5, TAL2, TARS1, TATDN1, TBC1D16, TBC1D31, TBCE, TBX20, TCEAL2, TCF21, TCHH, TCIM, TCL1A, TDRKH, TEDC2, TEK, TERT, TET1, TEX26, TFPI2, TFRC, TGFA, TGM3, THBS4, TICRR, TIGD5, TIMD4, TIMP2, TK1, TKT, TLCD1, TLX1, TM4SF19, TMC4, TMEM125, TMEM132E, TMEM145, TMEM150B, TMEM198, TMEM26, TMEM38B, TMEM64, TMEM74, TMEM82, TMEM97, TOMM40, TOMM40L, TOP2A, TP53BP2, TP53I3, TP53INP2, TP73, TPPP2, TPX2, TRA, TRAF3IP3, TRAIP, TREH, TREM2, TRG, TRIB3, TRIM24, TRIP13, TROAP, TRPC6, TRPV6, TSACC, TSPAN11, TSPAN2, TSPAN32, TSPYL5, TTC36, TTK, TUBA3E, TUBB2A, TUBB2B, TUBG1, TXNRD1, TYMS, TYW2, UBE2C, UBE2S, UBE2T, UBE3C, UBR5, UCK2, UGT2B10, UGT2B7, UHMK1, UHRF1, ULK4, UPK3A, URB2, VAT1, VAT1L, VIP, VIPR1, VIRMA, VPS37A, VSIG2, VTCN1, WASHC5, WDHD1, WDR12, WDR62, WDR76, WFDC1, WNT2, XPO5, XPOT, YTHDF3, ZAP70, ZBED3, ZFPM2, ZHX1, ZIC2, ZIC5, ZKSCAN3, ZNF572, ZNF726, ZNF729, ZNF831, ZSWIM5, ZWILCH, ZWINT
Column: pone.0026168.s005.xls-Supplementary_Table_4_Differen-Unnamed_1

Genes (15): AKR1C3, ANLN, ATAD2, CCDC50, CFH, CFTR, CYP2E1, GTSE1, HPRT1, KIF14, KNG1, MARCO, PTGIS, SIGLEC11, TFPI2
Column: pone.0026168.s002.xls-Sheet1-Supplementary_Table_2_Sequence_of_primers_or_probes_and_PCR_conditions_for_qRT-PCR_validation; pone.0026168.s002.xls-Sheet1-Unnamed_1
Caption: sequences of primers and probes, and the conditions of qRT-PCR reactions were listed in **Table S2**  Sequence of primers or probes and PCR conditions for qRT-PCR validation. (XLS)  Click here for additional data file

Genes (28): ANLN, BMPER, CEACAM20, CLEC1B, COL2A1, CRHBP, DUSP9, ESM1, FCN2, FCN3, GDF2, GPC3, IGF2BP1, IGF2BP3, LPL, MARCO, MYBL2, PBK, S100P, SPINK1, SPOCK1, SQLE, TERT, THBS4, TTK, UPK3A, ZIC2, ZIC5
Column: pone.0026168.s006.xls-Sheet1-Supplementary_Table_6_Top_30_of_differently_expressed_genes
Caption: identified based on descending ranking of FDR from the edgeR program, were listed in **Table S6**  Top 30 of differently expressed genes. (XLS)  Click here for additional data file

Paper: PMC3197143
